Gene lists read by software from the paper's tables and supplementary files (Rummagene). Names were converted to human gene symbols, whatever the organism studied; row order is not kept.

Genes (1437): ACTB, WDR33, GNB1, OSTF1, CEP78, PPP1CA, TXN, GNPTAB, LRRFIP1, SMARCA5, NIN, BRD10, EPRS1, CX3CR1, RICTOR, ATP2B4, ACIN1, HLA-C, PLEK, B3GNT2, ANP32E, GIMAP1, USP34, LYZ, R3HDM2, ETNK1, WAS, SLC15A4, MOB1A, RBBP4, EZR, DUT, ARGLU1, RASA2, MT2A, NMRK1, HLA-DRB1, PPIL4, RPS3A, SH3BP5, DNAJC8, LGALS3, STAG2, PABPC4, COPS5, CHD2, NUDT5, EFHD2, STK10, ARL6IP1, DYNC1H1, AGTPBP1, G3BP1, LYSMD2, NAP1L4, SIGIRR, TUBGCP2, FAM76B, DRC2, ERH, MTSS1, SCAMP2, CCND2, TLN1, GTF2I, ZBP1, DDX17, HIPK2, PDCD2, ZCCHC17, SEC63, VDAC3, GIMAP2, PRRC2B, LAG3, ANXA5, CAPN2, RPS27, SP3, SMC3, SBF1, HNRNPA3, STIM1, U2SURP, CTCF, CALR, RBMS1, NUB1, CWC27, TMEM9B, SYTL3, PREX1, LPP, EFCAB14, TUFM, RPL7, CYTH1, FUBP1, TAX1BP1, TSPO, ST8SIA4, PRKCB, PARP4, VPS16, RABAC1, TXNDC15, TRIM38, RPL23A, GGNBP2, NDUFS8, DDX39B, PSME1, ME2, GZMB, C12orf75, CHMP2A, USP15, ARCN1, HNRNPK, ATP1A1, GLIPR1, STIM2, REEP5, NOP10, NME4, GOLGA4, NKG7, UBE2B, AHSA1, IRF1, LBR, GK5, ARL6IP5, PSMB10, FGL2, CERS2, TPT1, MYL6, STK4, BECN1, VPS26A, UTS2, MRPL51, USP28, MBNL1, KIFAP3, SENP6, ENO1, RGS3, UBXN4, RPLP2, DBI, KMT2E, LGALS1, LLGL2, ABI1, TAPBPL, ACAA2, SLAMF7, GCHFR, OSTM1, CCDC186, PSMD2, TNFAIP8, SPN, RAB2A, ILF2, PTPN6, FGR, C21orf91, VPS13A, S1PR5, ADGRG1, DEK, PIM1, PLAC8, SYT11, CLIP1, FAM111A, PHAX, NPRL2, TERF2IP, NFATC2IP, GIMAP6, HEXB, ZNF600, BBX, STAT3, APBB1IP, ETS1, NT5C, APOL6, HSP90AA1, ATP6V0E2, EIF4E3, GLRX, MYH9, AGTRAP, MEA1, NFATC2, ARPC5L, EIF2AK1, UVRAG, FCGR3A, IMPDH1, STOM, GNLY, ZNF506, EZH1, APOBEC3G, MRPS5, NCOA4, BAZ1B, SH3KBP1, SNX6, AATF, RPL37A, PCMT1, RPL26, SNX5, RASA3, STXBP2, YPEL5, SPATA13, RPS28, TAF1D, IGF2R, GIMAP7, SMC5, ISG15, HLA-DQA1, TTC16, SRPK2, RPS19, RAD21, SEMA4D, HMOX2, ECH1, PPP4R3B, SMARCC1, BSG, SYNE2, PPDPF, MYL12B, STARD3NL, RPL23, CLK1, RAP2B, PDCD6IP, IFI27L2, JAZF1, MT-ND2, BOD1L1, PRMT1, CHD9, ACTG1, RPS27L, PDLIM1, DERL1, F2R, ACTR2, SRSF7, TSPAN2, SLU7, RAC1, MDH1, SNRK, TPR, ARPC4, ANKRD36, RPS3, G6PD, CXorf38, XBP1, PSMC3, UCHL5, G3BP2, CSNK1A1, ZFP36L1, RALBP1, PRF1, PTPRE, LARS1, PPIB, STAG1, SLC25A20, COPZ1, ANXA2, GHITM, RPL21, PDAP1, RAB8B, WAC, SLBP, CSNK2A1, ADSS2, EPC1, ABI3, CCDC82, NDUFC2, PPP2R2B, SRSF4, PSMA5, SLA2, SERPINB9, DSTN, AKAP9, ALOX5AP, CHMP2B, CCAR1, S100A6, MRFAP1, HSPA9, DDX39A, GNAS, SPAG9, TMEM160, ANXA4, BATF, CCDC47, PSMD14, GIMAP4, RPN2, ITGB2, EXOSC8, IFI16, RPL36, LNPEP, TADA3, AK5, TRIP11, CARD16, PTPRC, RNF7, RPS8, ERICH1, SVIP, STING1, FDFT1, DDX21, TMEM167A, PDCD10, FMNL1, RCN2, SMIM7, SIPA1, RPL32, SYNGR1, H1-4, PRSS23, CDKN1B, CNOT4, C1orf162, VASP, H4C3, IMMT, NCOR1, BAX, CERCAM, CD164, SLA, NIPBL, ARFGEF1, CYFIP2, H1-2, EPB41, ADRB2, MRPL20, SH2D2A, NEMF, DMTF1, ZNHIT6, ATP1B3, RPS15A, TMEM59, MICU2, GZMA, EIF3E, CEBPB, GAB3, TRA2B, SH3BGRL, TIGIT, RPS17, COPE, BIRC6, ERBB2, PRDM1, SMS, CGGBP1, IFRD1, CD6, CAST, CXCR2, ADRM1, CCNDBP1, BST2, EID1, SF3B1, PAG1, DOCK10, RASSF4, DAD1, EIF6, YIPF4, AAK1, TM9SF2, DTHD1, CELF1, ANXA1, CYB561D2, PGAM1, MAT2B, RIOK3, RNF213, ASH1L, SPCS3, PRPF8, ITM2A, SON, CDK2AP2, PSMB2, BROX, DOCK2, RHOBTB3, TMCO1, MTDH, B3GAT1, LRBA, CD247, CRCP, TARS1, SRPK1, CDC123, RGS19, GTF3C6, RPL31, COX6A1, TXNIP, RSRC1, DECR1, SLC4A7, CLEC2B, CMC1, RPS20, XRCC6, EWSR1, SLC25A6, MT-ND3, GNAI3, COMT, GFOD1, LASP1, DNAJB14, FBXO32, C11orf58, RAB14, PARP1, VPS35, C14orf119, HCST, ARPP19, ABHD17A, ZNF644, RBBP7, SLTM, NDUFV2, CD99, SRPRA, SERPINB1, BBC3, ZFP36L2, ADAM8, CHMP4A, FCRL6, RPL13A, KIDINS220, CHIC2, CD300A, CDC42EP3, ZNF800, PSMB1, RBM33, KLRD1, IDH2, PCBP1, POLR3GL, ARHGEF3, DDX46, KLF2, BTN3A1, RAB11A, SFPQ, ASCL2, ERLEC1, BLTP1, CASP1, GOLM2, RPL34, CCPG1, FNBP1, DBNL, SMARCA2, SYTL2, RAB18, ARHGAP10, PHF3, CDK12, CCT5, PPP1R7, UBXN7, S100A4, RPS21, IFITM3, NDUFAB1, MTCH2, FBXL5, CSTB, EAPP, TRAF3IP3, FAM89B, KRAS, TOP2B, RHEB, NUCLEOLIN, NDUFB7, RPS5, CHMP5, VMP1, PPID, GSTP1, PPP2R5E, MIER1, CDC5L, PPP3CC, TSPAN32, SLC5A3, DNMT1, SPTY2D1, ZNF638, TGFBR3, PNN, RAB37, SUMO2, RABEP1, TAF7, KLF13, PLEKHA1, TUBA1B, IQGAP1, DUSP2, CD3G, SCAF11, SRP72, YTHDC1, NCKAP1L, TRAPPC4, MPHOSPH9, PSMB9, SDHD, LYN, PDHB, ECHS1, CHD4, RAD23B, MIA3, NUCKS1, BHLHE40, TMEM50A, RSU1, SAFB, PNRC2, YWHAZ, KTN1, SLC39A1, CELF2, GZMH, KLRF1, LYST, TAGAP, RPL37, ATF4, TRIP12, TTC14, CYLD, IAH1, KLRC3, PRPF40A, PSMD11, CALM1, RNASEH2C, VCP, CD2BP2, VPS51, RNF19A, URI1, ROMO1, CLTA, OPTN, FXYD5, NHERF1, GNG5, TPI1, IRAK4, H2AX, ZNF148, MAP4, ADD1, PTMS, BTN3A2, JUNB, FAR1, PATL2, MT-ND6, RPS6KA1, SNRPB, ITGB1, PRELID1, CDC40, CTBP2, ARID4A, LMAN2, RAD23A, ANKRD36B, RAP1B, HOXB2, TMEM87A, DHRS7, DNAJC3, MACF1, EIF4G3, KMT2A, AHNAK, ATRX, HOOK3, ENSA, PRMT2, RHOA, SPCS2, ANXA6, NSA2, S100B, BDP1, CDKN2D, COMMD1, LAMP1, ZEB2, USP33, CD63, TESC, HLA-DPA1, PCM1, CCSER2, CTBP1, PRSS57, RER1, HOPX, ZNF207, IFITM2, SAMD9L, SSB, DDHD1, STX7, PSENEN, RPS4X, SKA2, PAK2, NKTR, USP48, KAT6B, LAIR1, RPS16, KIF2A, UBR2, RAPGEF1, COMTD1, ZBTB38, COMMD7, RRBP1, EIF5B, ABRACL, SUGT1, RBM28, NOL7, BTN3A3, SDF2, CPT1A, RDH11, SCP2, CDK13, NCOR2, TTC38, EIF3A, CHORDC1, KIR3DL2, LAMTOR5, TMEM256, DOCK8, PYCARD, IKZF3, ARPC3, SYNE1, COL6A2, COX6C, TEX264, CTDSP1, RNF125, ROCK1, PSME2, DNAJC7, EEA1, ACTN4, TRIM22, SSBP4, VAMP8, ZMAT2, AKAP13, PSMG2, CHI3L2, ESYT2, ZFP36, MYLIP, IER2, GNAI2, RNF149, DCP2, RPL9, TRAPPC1, RAB11FIP1, NCALD, SREK1IP1, BLOC1S1, SCLT1, MPHOSPH10, UAP1, ATP6V1E1, SNRNP40, LCP1, HNRNPF, DENND2D, SERINC3, SERINC1, RBL2, KAT6A, COPB1, RAP2A, ARHGAP30, ARHGAP25, ZBTB7A, UFM1, KLF12, MIEN1, WAPL, FCER1G, ARL4C, KMT2C, RAN, UHMK1, PPP1R18, PHF21A, ANKRD36C, MPHOSPH8, CCDC88C, DOCK11, SYNRG, NDUFAF3, SMAP1, RFC1, PSMA7, CFLAR, ZRANB2, DCAF7, CD47, XPA, UBE2Q2, MT-CO2, TXNDC17, PRRC2C, MYOM2, BANF1, ENPP4, STK38, TES, C1GALT1, LSM14A, FDPS, RPL15, UNC50, COIL, PUM2, HSP90AB1, UBE2L3, RAP1A, VPS4B, HEXA, EMB, YWHAB, CD7, NDUFA12, SEPHS2, DDB2, ZNF292, UBL3, DOK2, NFATC3, LEPROTL1, UBL5, PSMB3, MRPL34, GBP4, FNBP4, CATSPER1, SFT2D2, ITGB1BP1, CWC15, CRIP1, DNAJA1, MYO1G, RNF168, KLHDC4, EMP3, NSD1, HNRNPM, PTPN1, TMEM14B, TMOD3, PAFAH1B1, SRSF10, RPL18, MLEC, TRIM56, EIF4EBP2, CREBZF, ARPC1B, RPL36A, N4BP2L2, FLNA, CYRIB, HDDC2, LTB, DCAF5, COMMD8, ARHGAP18, FNDC3B, RPL10A, PDIA6, TBCB, SS18L2, IL2RG, SLFN12L, BRK1, PDIA3, PDCD5, TMX3, CCL5, CYTIP, SLC75A1, ANKRD28, GTF3C1, FRYL, TFDP2, ATXN10, TAF15, COPB2, EEF1G, FERMT3, RAB6A, ARHGEF1, TAOK3, PITPNB, ZNF33A, IK, RPS12, CTSW, PSMD7, BCAP29, INPP4A, RPL39, RPLP0, SEC61B, SHKBP1, HBA1, RPS2, TMBIM6, MT-ND4, CYBA, VPS13C, EIF3L, CD81, C11orf21, ATF7IP, CD74, SPPL2A, RPS18, PRKACB, PPM1G, SNRNP27, RPL27A, TMEM126B, CCT6A, OCIAD1, HLA-F, HIPK1, ATP6V0E1, ADD3, COX8A, ITGB7, PTPN18, CDC73, CNPY2, CSK, FAM107B, PPP1R12A, XCL2, ORMDL2, CALCOCO2, KHDRBS1, NDUFB11, COX14, PIGC, SDAD1, FGFBP2, CD151, MRPS6, RNMT, SYNCRIP, ARB2A, SH3GLB1, ZAP70, COX17, ITGAL, APBA2, CENPC, NARS1, FBXW5, SEC11C, PPP3CA, SETX, MARCHF7, CNIH4, DYNLL1, ADGRE5, ARF3, TRPM7, SMG1, NDUFS6, ZNF706, COX20, SLK, SHPRH, COX5A, DYNC1I2, UBA52, ITCH, RSF1, ATM, DIP2A, RPL28, TMBIM4, PSMD6, HNRNPH3, C1D, SH3BGRL3, KPNA6, AP3B1, RPS23, PTGDR, RCSD1, TBX21, CWF19L2, RPL38, NDUFS2, FOS, PRR5L, PSMB6, SHOC2, SMARCC2, CUTA, SH2D1B, XRN1, SIRAL2, HINT1, BCAP31, RPS27A, ZNF24, CMTM6, PTPN12, SRI, TNIK, CHST12, SSBP3, ZNF428, FAM50A, TXNDC9, ACAT2, RSL24D1, TDG, MYADM, GOLM1, BIN1, BNIP2, UBE3A, MT-CO3, MECP2, RPL8, HNRNPD, BCL9L, DHX9, BPTF, ANP32A, JUN, MYO1F, DHX38, KPNA4, RECQL, LBH, ANKRD11, SELPLG, POLR2B, FBXO6, EEF1B2, RALGDS, DNAJB1, TOP1, KANSL1, HAVCR2, KIF5B, UBE2I, SDHC, CCDC12, VAV3, GPBP1, SYTL1, MT-ND4L, CD2, C1orf21, TIMM8B, MLLT6, CTSC, PRDX1, EXOSC1, APOBEC3C, NDUFB4, SPG11, USP8, CDC42, TRIM44, DNASE2, IKZF1, CHCHD2, MVP, STIP1, PHIP, NCR1, ZBTB20, ILF3, LSP1, NSRP1, PPP1R15A, SPOCK2, JAK1, GBP2, SNRPG, SNW1, USP14, UBE2F, RBM25, RPL41, MRFAP1L1, HSPA1A, PRDX5, MT-ND5, CCT7, GADD45B, GLS, PJA2, RPS6, DGKZ, ABCF1, HCLS1, RABGAP1L, CITED2, PHPT1, TSPAN14, CCL4L2, RAB27A, FAM204A, ATP6V0D1, RFTN1, DGKD, CTDSPL2, LUC7L3, PPP2CA, KLRC2, PSMD13, MYCBP2, CPNE3, RSRC2, CAPNS1, GABARAPL2, PSMA3, SP100, AKR1C3, SUPT16H, ZBTB44, PRR5, GLG1, SAMD9, RAC2, DDX23, SORL1, MORC3, CCDC69, CAPZB, PTPRA, PTPN4, SUZ12, EPS15, PRKDC, DCTN1, RAB8A, VCL, PICALM, TACC1, PSMB4, OSTC, DUSP22, PFN1, CREBBP, SPTAN1, HLA-DPB1, CISD3, STK26, CCL4, ZFC3H1, ARL6IP4, DDX24, RAB29, SMC1A, CANX, ADAM10, CNTRL, KLF3, H3-3A, SCAPER, HSP90B1, HBB, ZNF276, FEZ1, MSN, HNRNPAB, RPL17, EVL, PRP4K, WASF2, NDUFA1, PRKAA1, UGP2, EML4, NDUFB2, SUMO3, SLF2, TMEM181, FIP1L1, ERP44, COA3, WDR82, LCP2, GOLGB1, MRPL36, CASP8, NUFIP2, CREBRF, RPL3, RORA, MANF, PSMD4, RPA3, RBX1, GNG2, H2AC20, GLIPR2, EBP, FOSB, ZNHIT1, ITSN2, FBXO7, SMCHD1, MGST3, RAB1B, RHOC, TRIM8, PSMB8, UQCRB, ARPC2, EEF1A1, SERPINB6, TTC1, GPRIN3, PCF11, INPP5D, SDF2L1, RTN4, DTNBP1, LMAN1, H1-3, HNRNPU, ITPR2, SERBP1, TMF1, CNPPD1, ITGAX, SETD2, GPATCH8, NBPF14, ZNF91, GSK3B, RIF1, CD52, RPL14, ARPC5, THOC2, RGS9, ETFA, RPL13, LAIR2, CSGALNACT2, M6PR, RB1CC1, GBP5, HERC4, CST3, RUNX3, IGFBP7, MRPL23, TMEM123, PTBP3, ZNF830, TMEM141, SLC20A1, TSLIG1, CTSD, MYL12A, PKM, MIS18BP1, LILRB1, CCT4, CFL1, ERAP2, WDR1, ACTR3, RPS29, CCT3, VPS36, MRPL42, ORMDL1, RPL35A, COPA, PSIP1, SLFN5, PSMC4, ANKRD44, CAPZA2, APPL1, RPS25, RPL24, CFAP97, FAM13B, CDK5RAP2, HUWE1, UCP2, MYBL1, PTGER2, TCEA1, MBP, RPL4, SLC27A3, TMEM208, HERC2, TXK, XRCC5, SRSF11, EIF1B, SNRPA1, TMEM179B, BAZ1A, HERC1, GLUL, GLO1, PTK2B, GRB2, CST7, HECTD1, SPON2, YWHAQ, HP1BP3, TRMT112, MED4, NDUFC1, ARIH2, ASCC3, NRDC, LSM3, XRN2, SKAP1, ZFR, TMPO, SBK1, YY1, PRPF38B, ZC3H13, ANKRD12, RPS14, UBE2A, FRG1, PLEKHF1, PTGER4, B4GALT1, TUBB, TGOLN2, DIAPH1, BIN2, TGFBR1, PALLD, HTATIP2, EEF2, ATOX1, CCNK, MAN1A2, ADA, KLRC4, CMTM3, TPM4, UBE2N, RPL10, DYNC1LI1, CD46, GSDMD, PDIA4, MIB2, HNRNPR, LPIN2, SLC16A7, PTGDS, DNAJA2, UTRN, PFKP, STAU1, HELZ, CD226, PEPD, RNASET2, RBM38, SEL1L, C5orf24, TMEM14A, CAP1, S100A11, TECR, COMMD4, MTPN, CD53, RPL12, ARAP2, TGS1, FASLG, HNRNPA2B1, COPS6, THRAP3, PARK7, CALHM2, VTI1B, SLC25A24, COX7B, HINT2, RASAL3, CTNNA1, NCOA7, TPM3, H1-10, XIAP, TAP1, POFUT4, ACAP2, KLRB1, PDCD6, NMUR1, RPL18A, SAFB2, PGLS, YARS1, APLP2, DPP8, PGGT1B, RSRP1, IMP3, PHF20L1, KIR2DL1, KDM5A, CLIC1, RAB10, IL32, ATG2A, ITGA4, ESCO1, PYHIN1, USP1, H2AZ1, RPS10, PPP4R3A, TCF25, NPAT, TWF2, OLA1, ZNF683, CEP350, HSD17B10, OSBPL8, RPS13, TERF1, CORO1B, IFT25, DKC1, IRF2, RPL5, USP47, CREM, TNFRSF1A, ESYT1, PABPC1, SPEN, ARID5B, VIM, TYROBP, NDUFB3, MYO6, GTF2A2
Column: 41514_2024_185_MOESM5_ESM.xlsx-NKT-name

Genes (1956): HIPK1, LNPEP, SFPQ, TRPV2, NOL7, CHMP5, DAD1, MZT2B, EML4, C12orf57, PRMT2, PLEKHF1, GK5, BOLA3, RPS6, DHRS4, HELZ, COMT, GABARAPL2, AP2S1, UBE2M, MR1, NFATC2, PRPF8, FEZ1, MRPL36, ZNHIT6, MRPS18C, PTCD3, ITGAX, CCS, SLFN5, STK17B, CCNL1, AKAP8L, BMS1, RRAGA, THOC7, KMT2E, SENP6, ABCE1, PREX1, MT2A, STK17A, PDCD10, PA2G4, RBM33, IFT20, STIM2, TMEM242, CORO1B, USP7, DEXI, ECH1, LPGAT1, SARAF, RAB8B, RBMS1, TERF2IP, CCDC167, ITGB7, CD247, BORCS6, POFUT4, ATP6V0E1, CREB1, UPF2, NDUFC1, NUP62, RNF149, NAP1L4, USP47, ESYT2, HCLS1, PRDX2, TUBA1A, NMRK1, PPP4R2, MSN, HLA-F, LCK, PRKAR1A, FGFR1OP2, ISG20, PEX16, ATM, RALBP1, TGOLN2, TMEM141, REST, CLTB, C1orf174, ETHE1, DCAF5, TRAPPC1, PTPRA, PSMD6, NKAP, MIEN1, ANAPC15, RPAP3, CLTC, GRSF1, PNN, NENF, RRP36, SMAP1, TOMM40, BCAS4, PTGDS, ATP2B4, PHF6, CD46, RBPJ, HNRNPA0, LBR, RPL12, HOXB2, LIMS1, MTIF3, ZC3H14, TSLIG2, ZFC3H1, PBDC1, SNX10, THUMPD1, SAT1, SNUPN, TOP2B, GSTO1, RPL23, TXN2, TMEM256, ARID4B, TAF1D, MFAP1, TESC, RAP1GAP2, GRK6, PRELID1, LPIN2, ARPC5, AQP3, MGST3, MYO1G, PSMD14, POLR1H, STING1, C1orf35, SASH3, METRN, H1-3, PRPF6, SP3, VBP1, SMC5, WTAP, SEC62, WDR26, SON, RNF168, DIP2A, DHPS, ARHGAP25, SET, SSBP1, SH2D1A, ATRAID, EIF5A, RAPGEF1, DDX24, ATP6AP2, ADAM8, DNAJC19, IL7R, PIK3R1, SNAPIN, CLK4, PSMD2, SPCS3, KLRF1, HSPA4, PSMD11, C9orf78, FOSB, HNRNPA3, H1-10, IRF2, ARL6IP5, ZMAT2, NASP, RPL27A, RAB21, VKORC1, SOD1, TALDO1, CCND2, RAB2A, CEP57, JUND, DDX6, DNAJC21, NSL1, MRPS7, CNOT4, GOSR1, ATXN1, PPM1G, SPTAN1, ZNHIT3, DTHD1, EIF3L, YY1, CHMP2A, CD300A, VASP, CD244, FAM162A, DDIT4, DPM3, ANKIB1, NCR3, SCAF11, PRDX1, USP1, LAIR2, PRP4K, KIF5B, RAB29, TOMM22, VIM, PARP4, NFKBIA, ADD1, CCAR1, CAST, ZBED11, DHX9, OASL, CAPRIN1, RPLP2, IDH3G, SIT1, NLRC3, EIF2AK2, AKAP9, CD160, TNFSF14, SMARCA5, CHORDC1, ANXA1, RBM17, NDUFA1, TAF10, HSPD1, ARFGEF1, PGP, CAPN2, SLC15A4, NCOR2, HNRNPAB, PSMC2, PTPRC, ZEB2, TMBIM6, SP100, TMEM259, GNAI3, HNRNPA1, RAD21, FOS, CTDSPL2, PLP2, RAB10, TM9SF3, SNX6, LTN1, KAT6B, SAFB, NINJ1, GTF3C6, GSK3A, PDIA3, ACTR3, RAB11FIP1, MT-ATP6, RSRC2, AGTRAP, ZYX, PPP1R12A, XIAP, SNRPG, MDFIC, BST2, BCL7C, GPRIN3, TIMM8B, MARCHF7, TOX4, APOL2, MRPS23, ADH5, MRPS10, STK24, RSBN1, NDUFB7, SMARCA2, CCDC82, YTHDC2, PTPN7, PHF23, PSME2, FBXO6, CDK6, PAXBP1, ANKRD36, MT-CYB, GYPC, MAP4K4, DNAJC15, RBBP7, SS18L2, MACF1, CD320, ZNF683, GCC2, SUGT1, CD27, ARB2A, BIRC6, CREBZF, SLC4A1AP, CIRSR, CYTH4, KRABD5, TLN1, PLRG1, IGF2R, ACAP1, LSM12, MRPL51, CIRBP, NDUFB5, AHSA1, SPOCK2, RPL27, DNAJC1, PICALM, NQO2, DOCK2, PDCD6IP, PSMB8, NHERF1, IKZF1, ATP11B, MRPL9, BIN2, NSRP1, ORMDL2, NDUFB11, MORF4L1, GLIPR2, MRPL40, POLR2G, SRPRB, RNF5, DNAJC7, SH3KBP1, OST4, MYCBP2, CNN2, MT-ND6, DCTD, SLA, KIF2A, RIF1, NKTR, DNMT1, ARPC2, CDC40, WDR1, MIA3, NEDD9, STOM, DYNLL1, CSNK1G2, TUBA4A, LYPLA2, TPR, RPS6KA3, ARHGAP26, PIGF, MRPL19, RBM8A, PNISR, PPP5C, CTDNEP1, SNX1, PDS5B, DPP4, CACYBP, CCDC186, RAP2A, SETX, CHURC1, PSD4, H4C3, RBL2, ARID4A, CHCHD7, ARL2, KRAS, C19orf53, RBM28, WAS, DUSP1, ATXN7L3B, TP53I13, EIF2S3, EIF5B, NDUFB10, SEL1L, AFTPH, SRSF11, CXCR4, CD53, PPP3CC, NOL8, NDUFS5, HSPE1, TRIM69, PEBP1, TAOK1, MLEC, PDLIM2, DNAJC8, C11orf21, PSIP1, TRIM38, IKZF3, RPP38, RAB1B, CD28, RNF181, MXD4, PGAM1, FXR1, VPS35, ETFB, RNF7, POGZ, ATXN2L, ZBTB11, TRIM8, SH3BGRL3, PPCS, ASF1A, TNFAIP3, ARID5B, ATRX, TTC14, ANXA6, KRIT1, SH2D2A, ARHGEF6, NDUFA2, CSNK2A2, DNAJA1, DCTN3, RUNX1, DAXX, TMEM14B, MOB1A, TANK, MPC2, CD96, TES, SNW1, BLOC1S4, EEF1G, CWC15, MAP1LC3B, TSPO, TIMM10, CDC5L, RPA3, MAT2A, MIER1, SDHB, COPB1, PEPD, PPP3CA, TGFBR1, ARCN1, SNRPF, ILF2, GLCCI1, SRRM2, PMAIP1, RSBN1L, UBN1, PEF1, ZFP36, EIF3J, LPXN, NDUFA11, EMB, PURA, EVL, H2AZ1, WDR83OS, COMMD4, MGAT1, UBE2E3, DUSP2, PSMD3, CAB39, ALYREF, CCDC88C, PCMT1, SCML4, CNIH4, SLA2, CD2, DOCK11, TRIM33, PRDM2, UTRN, PSMD8, STAT5B, TRIM4, RPL7, RAB37, NUP50, CTNNB1, RAP2B, SPN, CMTM3, CBX3, SSR3, H2AC20, S100B, SP110, USB1, VAMP8, SYAP1, SNRPA1, GOPC, RASA2, SIRAL2, PCF11, RHOC, FDFT1, NAA10, CGGBP1, NCOA1, NDUFB4, GBP4, BCL9L, ITGB2, ARID1B, KLRB1, YWHAH, SUMO3, MARCHF9, TMEM126B, SIGIRR, EZR, PPAN, LSM6, SLBP, DENND2D, PPP6R1, CLDND1, CYB561D2, PSMB1, VPS13C, ARF6, SMC1A, SENP7, NPEPPS, UBE2Q2, JOSD2, FCRL3, HERPUD2, LAMTOR5, MRFAP1L1, TRAF3IP3, GTF2H5, HSD17B11, RBM22, TRIP12, PHF11, ACADM, ATXN10, PGLS, CALM1, CLINT1, DEF6, MGMT, PSMB10, STUB1, MRPL46, ZNF493, CDS2, PDGFD, ARRB2, THEMIS2, RASSF3, IL32, CCNY, LBH, MYH9, NDUFB3, ITSN2, STXBP3, ACTR2, NDUFS3, POLR2A, GLRX3, TMCO1, TM2D3, RAB27A, NT5C, SYNRG, DSTN, LAP3, CCL4L2, DOCK8, NIPBL, TMOD3, MRPL54, GIMAP7, UFM1, MRPS34, WSB1, CREM, MTDH, DOK2, UBL5, HSP90AB1, TMEM107, GOLM2, ZRSR2, NR4A2, CXorf38, DRC2, NUCLEOLIN, PABPN1, TLK1, PCM1, CAP1, CCT4, PPHLN1, AAK1, PIM1, EIF4G3, ITGAL, KCNAB2, AASDHPPT, ABRACL, OFD1, PTGES3, NUDC, RPL21, HERPUD1, MYL12A, ANXA5, ERAP2, TMEM223, SLC2A4RG, PHF3, MRPS21, SSNA1, TMED5, TGS1, TMEM109, SDF2, THAP11, SPOP, GTF2B, DYNC1I2, MRPL50, PSMD1, SEC11C, JUN, RGS10, NAA38, SCOC, ACTR6, PPP1R7, THYN1, SKIC3, ZFP36L2, MLLT6, MRPL22, RABL6, VAV3, CAMK4, BRD2, PKN1, ACTB, TPM3, ST6GAL1, S100A4, TCHP, RFC1, TNFRSF1A, CLEC2B, DTX3L, G6PD, FOSL2, ARAP2, METTL5, PLGRKT, SLFN12L, CASP1, PDE4D, GIMAP1, MCTP2, PANK2, PTPN1, ROMO1, NSD1, SIRPG, CD5, STK26, KIFAP3, MED13, NCOA2, GCLM, MTF2, PPP4R3B, COPZ1, USP28, BRI3, UBE2A, PSMG2, NUB1, GNG5, PHF14, ST8SIA4, CHCHD10, GRHPR, AKR7A2, STX8, DDX18, MALT1, CCNDBP1, COX16, GTF2A2, MAPK14, MRPL11, APOL6, PLCL2, TMEM167A, TAGAP, FAM120A, CSNK1G3, LLGL2, MRPS22, TSPAN14, RPL39, TIPE2, PRRC2C, ZNF207, HIVEP3, COX6A1, FLT3LG, NUDCD2, ZNF506, ACYP1, PARP1, HLA-DRB1, EPRS1, COX5A, SLC7A6OS, TIAL1, CXXC5, GBP2, GTPBP6, GAB3, SETD2, STAG2, CCDC12, CCM2, NDUFA7, MAP2K2, CDK12, URI1, PARN, ZC3H15, KDM5A, CIAO1, HNRNPA2B1, IMP3, STK10, LMO4, VAV1, DMTF1, ECI2, FASLG, IFITM1, SLAMF7, PTP4A2, DDX60, EIF2S1, RECQL, SKAP2, GYG1, HSD17B10, ZNF24, KMT2A, MRPL20, UBALD2, P4HB, FLNA, SUPT4H1, CENPC, LEPROTL1, ERCC1, NDUFS6, TDG, SH3BP1, NECAP2, BATF, LEO1, EIF3A, HLA-DPB1, SERPINB1, MPRIP, KMT2B, GLRX, RAB3GAP2, TUBB4B, DDX42, RAP1B, TSC22D3, BPTF, PHKB, CLIP1, TGFBR2, SRI, CD63, CTDSP2, DCAF7, ASH1L, MT-ATP8, COTL1, DCP2, C1QBP, RNH1, ECHS1, TPM4, CTSC, GPI, HSPA1A, TFAM, MRPL3, GPSM3, CCDC28A, ARPC5L, SRP19, MT-ND4L, CKLF, ELOVL1, S100A10, TMEM204, UQCR10, TAF1B, MRPL33, NOSIP, RCSD1, GIMAP2, MPG, TCEA1, ATG2A, COMMD1, GNB2, TRA2A, ARHGEF3, GIT2, RBM26, RPAP2, HAX1, METTL23, HDGF, TRAPPC2, POLR2E, RHOH, CCPG1, NUDT16L1, TXN, AIP, RNASEH2C, PPP1CA, PPWD1, CRIP1, RIGI, PSMA5, SAP18, GON4L, MYL6, HNRNPR, DDX46, SRGN, CELF2, APOBEC3C, ANKRD10, CYRIB, ANP32B, INPP4A, FERMT3, IFNG, FTH1, FNTA, COMTD1, ARL6IP4, C12orf75, GTPBP4, RSRP1, KRTCAP2, PBXIP1, ANGEL2, CD2AP, MUS81, NUTF2, CHD4, GPATCH11, MICU2, CSNK2A1, ATP6V0D1, PCBP1, RHOA, CCT3, TUBB, SPON2, MPHOSPH10, GNA13, CTDSP1, MSL1, SBK1, PYCR2, MLX, HTATIP2, TAF15, HERC1, ENO1, TBC1D10C, TNIK, KRR1, SERINC1, CPSF2, B3GAT3, SRP54, ZFP36L1, DYNLL2, SMIM10L1, MCL1, RBM23, FKBP11, ZNF276, RPS11, CENPB, SYNGR1, EBAG9, FOXN2, CCDC85B, RANBP2, NDUFC2, PPID, ESYT1, VPS26A, G3BP2, SAMD3, SDHD, COX14, NUFIP2, MRPL34, EOMES, NDUFA8, ATF7IP, KCMF1, COX17, PSENEN, ANKRD11, HLA-DMA, RASSF7, PAFAH1B1, ZCRB1, PRDX5, SUDS3, TRIM22, FBXW5, ZNF292, GPATCH2, SRPK1, HSP90B1, SHPRH, PLEKHA1, WNK1, KHDRBS1, RAC2, IFITM2, PITPNB, RIN3, LMAN1, C21orf91, PJA2, SERPINB6, HCST, RER1, EFR3A, GRAP2, KMT2C, VCP, PPIE, MIS18BP1, ADNP, TBX21, NMRAL1, RAB18, WAC, ZNF431, SLIRP, VCPIP1, CA5B, GZMK, SRSF10, PECAM1, NBN, CDC42SE1, OSBPL8, GIMAP5, GOLGA4, PSMD4, PARP14, PSMC3, GLS, CDC14A, HTATSF1, SUZ12, CAPZA1, PSMD7, PSMD13, EP300, YWHAB, C5orf24, EFHD2, HMOX2, DOCK10, RSRC1, KDELR2, TRIM44, EIF5, BTG1, SCAMP2, H1-4, CNOT2, GNAI2, GPKOW, FRG1, GIMAP4, RAP1A, STIM1, HSBP1, GNAS, TNFSF12, NARS1, S1PR4, TEX264, LTB, ZNF706, HADHB, SNRPD3, R3HDM2, NFKBIZ, SMNDC1, SKAP1, RSL24D1, RIOK3, CPSF6, C11orf58, HUWE1, CD55, TPD52, OPTN, BCL11B, DNAJA2, DHX36, RBM43, CD52, DRAP1, HELB, ATG3, ASXL1, RABEP1, PDAP1, HAPSTR1, CD2BP2, MRPS14, CLIC3, MRPS6, NDUFB2, SPTY2D1, BNIP3, PDCD6, TC2N, MAP4, TRAPPC6B, DBI, PRKACB, NUDT1, CUL3, B3GALT4, JAK1, HNRNPH1, LSM7, THEMIS, SDHAF2, PABPC1, SEC22B, ARL4C, FMR1, MORC3, RORA, ARF5, GLIPR1, PARP15, QKI, LSM2, NDUFAF4, GOLGB1, RAD23A, UBE2V1, LYAR, TXNDC9, RDH11, USP15, NIN, MRPS18B, CDK13, NCOR1, EIF4A1, ZNF91, TXK, KTN1, SSBP3, SDHC, SLC4A7, JMJD1C, ARHGEF2, ZBTB38, TRAPPC4, RAB22A, CAPZB, EMP3, THOC2, KIAA0040, CWF19L2, TOMM20, STX7, JUNB, TMPO, PMPCB, TFG, NUDT5, TSPAN31, CRBN, PTPN18, PSMD12, PIBF1, NXT1, MECP2, GBP3, USP3, PSMC5, RBCK1, PLEK, TOR1AIP1, ETS1, USP8, IST1, RGS19, CNTRL, SMAD4, SLK, CDKN2D, NDRG1, CRLF3, EIF4A3, NCK1, CLPTM1L, DIAPH1, RNASEH2B, COPS6, ACIN1, CPNE3, FAM50A, XRCC5, PPIL4, RPL13A, RPS27L, NIFK, CCDC90B, OCIAD1, CCSER2, BTG2, SACM1L, ILF3, PIK3AP1, BDP1, SMG1, XPA, WIPF1, SSU72, COXFA4, CD81, MRPS28, RPL31, ACTN4, KIN, CD226, MRPS31, ZC3H13, MAN1A2, N4BP1, CSTB, PYHIN1, PTPN6, SH3BP2, CSK, GZMM, CBX1, EAPP, COX20, UBXN4, SF3B1, CTSD, FLI1, CD7, PCMTD1, SNRPD1, SYF2, ANXA4, S100PBP, ASNSD1, CSNK1A1, EWSR1, NDUFA12, MTRFR, SNRPB, RALGDS, DNAJB12, MRPL32, IWS1, ZFTRAF1, LAMTOR2, ZNF428, ZRANB2, SPAG9, ARL14EP, DCTN2, OSTF1, ANP32E, RPS16, RRP15, NAE1, TRIM52, CCT2, USF2, SQSTM1, NDUFV3, TMEM50A, TMEM120B, MFSD8, FAM78A, CHD8, PPDPF, CDC123, RNF169, EIF3G, FAM89B, SSB, PIN4, HNRNPF, TARS1, SEC61B, EPB41, RNF4, SYNCRIP, HECTD1, DIDO1, CIB1, SLC16A7, KLF2, RPL15, MYL12B, S100A9, BCAS2, SPG11, TMC6, MT-ND2, SPTBN1, PBRM1, DBNL, EIF4E3, ANXA2R, TUBA1B, MEA1, KIDINS220, TUBA1C, ABHD17A, CALHM2, REEP5, GSTP1, HEBP2, PAG1, RPS20, XRCC6, MYO1F, TADA3, RCBTB2, G3BP1, MRPL4, ZBTB44, COPS5, DGKD, SUPT16H, YARS1, YTHDC1, ERICH1, RPL34, TM9SF2, PARVG, ADRB2, TRAF5, PSMB6, RABAC1, PNP, PSMA7, UBTF, BRD10, CDC42EP3, NDUFS2, C19orf12, TMED2, SRP9, STIP1, EMG1, PRKDC, S100A8, CHD3, TIPRL, HECA, VAPA, CTCF, DR1, CEBPB, MTPN, RNPC3, ABCF1, NDUFA3, ACAP2, SNRNP35, PSMC4, COPB2, ZNF652, PARP9, KDM4C, CAPNS1, UBE2N, CFLAR, WDR33, XRN2, SLU7, SMAD2, LARP1, FMNL1, LYSMD2, CUL5, TCP1, HNRNPU, GTF2I, CFL1, AKAP13, MACROH2A1, ATP6V0E2, CCT5, MYBL1, GMFG, UBE3A, MRPL27, ARL8A, MPLKIP, LSP1, ERGIC2, TNFAIP8, PDCD5, C1orf122, PKN2, TMEM208, ZNHIT1, RAB8A, GABARAP, SMU1, PDCD4, RB1CC1, UBE2B, PPBP, PPP2R5E, BOD1L1, MAP3K8, TAOK3, COA3, SERPINB9, PSTPIP1, DBP, PNRC2, NCOA3, IER5, EIF3E, LY6E, TWF2, ACBD3, NDUFAB1, CMTM6, HLA-DPA1, FUS, USP34, DYNLRB1, SRSF4, P2RY8, EIF4G1, SLC75A1, MRPL14, ERP44, COMMD3, IL2RG, PSMC1, YME1L1, FCRL6, MIDN, TNRC6C, DDHD1, UPF3A, GIPC1, HLA-DRA, AURKAIP1, IFT25, RPS15A, NPAT, CYLD, HP1BP3, SDF2L1, TRAPPC10, TRNAU1AP, SMIM12, MBD2, BUB3, HOPX, ELK4, ISCA2, BLOC1S1, RPN2, S100A6, RAB14, AP3B1, PAF1, KPNA4, IRF2BP2, SLC25A3, U2SURP, PCED1B, YWHAE, EIF3I, ACTR10, UBQLN1, ORMDL1, RAN, GADD45GIP1, EEF1E1, STX4, ZC3H6, STK4, PHB2, CD84, ARPC1B, FYN, KDELR1, NME3, AKT1, ANKRD36B, SMARCA4, VDAC2, RNPEPL1, PPP1R35, HNRNPDL, BMAL1, ARPC3, TNFSF10, RPL22L1, UNC50, HERC4, COA6, PFDN6, PRRC2A, BTN3A1, VMP1, CBX4, SYNE1, RABGAP1L, AQR, PPP1R10, STX10, FAM111A, S100A11, EMC7, RPL4, TTC1, XRN1, C1GALT1, NSG1, IMMT, NCKAP1L, BCAP31, VPS37B, SNRNP200, ESCO1, CEP85L, RNF19A, NFYB, YIPF3, GZMA, RAB9A, CYTIP, UBR2, ACAA2, LYZ, KGD4, N4BP2L2, MTFP1, PIAS1, PATL2, ZFAND6, CSNK2B, ARLN, RPL36A, KAT6A, TMBIM4, PYCARD, HNRNPD, ZNF480, CX3CR1, MRPS9, MOGS, CEP350, CORO1A, UBE2Q1, IQGAP1, WDR82, UBL4A, KLRG1, NUCKS1, GBP5, TGFB1, BIN1, UBE2I, PTGDR, SREK1IP1, PNKD, ZNF644, TRANK1, MRPL52, VEGFB, PTMS, CHD9, EEF1A1, ANKRD12, SERBP1, MAPK13, FNBP1, ASCC3, BBX, HSPA9, SLC5A3, BAX, PTK2B, DDOST, SLF2, ATOSA, SYNE2, TRIM28, MRPS26, MCTS1, IFI16, PARK7, TLK2, VAMP5, FAM117A, DEK, YPEL3, ZNF226, PTBP3, NDUFA9, MPHOSPH8, FLOT1, PPP1R14B, FUNDC2, CCNH, PDE3B, SMARCE1, XPO1, UHMK1, SNRPN, TPP2, NSMCE3, TSR3, LCP2, ACBD5, ITGA4, TXNDC17, HSP90AA1, TBK1, EIF1B, DUT, MED11, TBL1XR1, CD3G, CAMK1D, CWC27, HINT2, PPM1M, TUBGCP2, DHRS7, SRP72, PSME1, TOB1, GBP1, RNF213, H3-3A, CD151, TRNT1, TMA7, DDX21, YTHDF2, PIGBOS1, ZNF217, DUS1L, ARPP19, ZNF800, PCID2, COMMD8, PSMA3, PNRC1, COX5B, RBX1, COMMD9, ETFA, CDV3, IRF3, CYFIP2, CASP8, TRIM56, ROCK1, STK38, CLIC1, SH3BP5, LMAN2, DDAH2, FBXO9, LLPH, CASP4, PSMB9, PDCD7, XAF1, PIK3IP1, PSMB4, TMEM134, ZNF143, SLTM, MARK2, AHNAK, ARID1A, RNF34, RRP7A, TTC16, PET100, RASSF1, KLF13, CUL1, ST3GAL5, ORAI1, DDB1, TRAT1, RNF167, C14orf119, RNF115, SMAP2, TSG101, CCDC107, PAK2, DGKZ, LUC7L3, PSAP, IL16, FBXW7, MBNL1, LRRFIP1, SLC25A11, MBD5, XRRA1, SLC39A10, KLF12, DDX39B, SYTL3, LAIR1, ITPR2, NRBF2, PTPN11, PSMB2, VPS29, RPS3A, TAP1, ATP6V1E1, RBM6, GSTK1, POLR3K, SF3A3, PDHB, OGT, CD3D, ZFPM1, GATAD1, HLA-DQA1, ZFX, SNX2, CARD16, RSF1, SH3GLB1, TKT, RPS17, CCT6A, UTP23, POP5, PPP4R3A, ALOX5AP, LCP1, PUM1, WAPL, KLF6, ANKRD36C, PLCB1, ILK, BAG5, ZBTB7A, BANF1, MAD2L2, LFNG, NABP1, VCF1, ITPKB, EMC6, UFL1, UCHL5, ZC3H4, CLTA, EIF1AX, LITAF, RHOF, KRCC1, GGNBP2, AKNA, MRPL18, FCGR3A, SP4, ZNF22, IAH1, NRDC, EHBP1L1, CREBRF, CEBPD, GNB1, INPP4B, MRPL16, MAP3K2, CBX5, CDK4, RNF166, SAMD9L, POLR1D, CXCR3, ADRM1, LSM10, FAM107B, SRSF9, ARPC4, DDX3X, CNBP, CDKN1B, LSM4, JAK3, CHCHD1, PRDX3, GALNT1, NDUFAF3, XBP1, PPP2R2B, EBP, EIF4E2, RPS26, PFN1, MRPL23, FRYL, STAT1, YWHAZ, SPATA13, UBE2G2, DYRK2, MBP, ZNF638, RPL7L1, DNAJB14, NEMF, ITM2B, SELL, GRB2, CREBBP, SRP14, TRIP11, TOP1, ZNF148, PRPF40A, FGR, DDX17, PNPLA8, UBAC2, FAM204A, CERS2, GZMB, SDHAF1, CISD3, GIMAP6, DERL1, TMED4, CHD2, PHPT1, GATAD2A, VPS28, CHCHD5, ANKRD13D, ADSS2, SELPLG, TMEM203, MAP7D1, WDR43, AMD1, LYST, VPS36, CASP8AP2, COX8A, APBB1IP, HIGD2A, ADD3, PPP1R18, ANP32A, CHD1, RPS10, MED28, TINF2, NDUFV2, PTPRE, RGS3, TMEM106C, ACTG1, CUTA, ANXA2, TMEM87A, CD47, COA4, S1PR1, USP16, FUBP1, MAZ, IK, RPL17, SMC3, VPS4B, CST3, ZNF33A, NAAA, ADGRG1, TMEM14C, ADGRE5, XCL2, FDX1, ARHGAP10, LY9, RBBP6, UCP2, DYNLT3, ITGAM, PKM, VCL, GATA3, FNBP4, SP140L, CMC1, DAP3, KLRC1, SECISBP2, LIMD2, SSBP4, ELP5, COX6C, TXNL4A, EEF2, ITCH, GPR174, NUCB2, CWC22, SHISA5, PFDN2, ZNF721, HNRNPH3, TRMT112, COX6B1, EXOC1, NPRL2, CDC42, APOBEC3G, ABI3, SAMD9, TNFRSF1B, SNX5, RNF44, SLC25A42, ATF4, H1-2, ZFR, GLRX5, MKLN1, NELFB, GNPTAB, SNRNP40, CMPK1, RBM25, FDPS, SH3BGRL, C16orf54, CCDC47, RTCB, NOP10, PPP2R2A, KATNA1, PSMB3
Column: 41514_2024_185_MOESM5_ESM.xlsx-Tgd-name

Genes (515): ATP2B1, RPL35, ANP32A, IL32, CD247, RPL31, ASF1A, MYC, SYTL1, LCP2, PPP1R18, DOCK10, ARPP19, MRPL57, PDIA3, CD74, BIRC6, MBP, RPL4, CCDC141, ROCK1, ADAR, FDFT1, H4C3, MIER1, SMAP2, CD82, ANXA1, CD3G, HLA-DMA, KMT2E, GNAS, HLA-DPA1, PRPF40A, MAN1A2, S100A10, VIM, SMARCA5, HLA-F, IDS, NOP10, TXN, DNAJA1, GATA3, EPB41, SETX, KIF5B, ZNF292, PHF3, TRIM38, CNTRL, TXNL4A, ATRX, SPN, ERAP2, ANKRD12, RAB10, SLFN5, MPHOSPH8, GSTO1, PRDX2, SLU7, ICAM2, RPL21, RPS26, DCTN3, SERINC1, CRIP1, ODF2L, POLR2B, PRDX1, S100A6, DNAJB14, SHKBP1, MYL12A, GSTK1, LYZ, S100A11, SLC25A3, PRDM1, ZNF706, SLC39A10, TPM3, NUCLEOLIN, KGD4, BRK1, ARPC5L, IKZF2, HBB, CHD2, ARHGAP25, BPTF, PRELID1, PSMA5, ARL6IP1, CFL1, RSF1, TM9SF2, HECA, APOL6, ARPC2, CFLAR, GPRIN3, DBI, RPS27, SMG1, SAMHD1, MYL12B, KTN1, CD53, ATP6V1E1, CYBA, TOP1, MAF, CHD1, BTN3A2, LRRFIP1, CD99, TPR, SH3GLB1, CASP1, RPS5, RORA, BDP1, ZRANB2, EIF3A, TIGIT, PIK3IP1, UQCR10, GPR183, PRF1, ACTR2, BIRC3, SPOCK2, BAZ1A, GAPDH, PLAC8, CCDC88C, RAN, SMCHD1, ARID5B, STAT1, FGFR1OP2, FAM107B, YPEL3, JUND, HBA2, SF3B1, GLS, OSBPL8, H3-3A, PABPC1, PPM1G, HNRNPF, HNRNPA3, YWHAB, GBP2, MT-ND6, TAX1BP1, NUCKS1, HACD1, COTL1, SMC4, TMED5, SON, USP48, OSTF1, CDK2AP2, RNF19A, SEC61B, CLIC1, MRPL54, DNMT1, ANKRD36, SETD2, RPL18A, RPL7, IRF2, HSPA1A, SLC4A7, YWHAZ, CITED2, PA2G4, USP15, STAG2, MARCKSL1, HNRNPLL, APBB1IP, ATP6V0B, CHCHD2, GBP5, VMP1, LDHA, RPLP2, PSMC6, NUDT5, CDKN1B, RCAN3, RPS6, ATP2B4, BBLN, LBR, SUMO2, NABP1, PET100, MAP4, ANXA6, CD63, MYL6, PSMB8, ADD1, JAK1, HLA-DQA1, CCSER2, UBL3, PAK2, PRDM2, CALM1, STK4, TALDO1, H2AZ1, CDC42EP3, ITM2A, FNBP4, SMS, FLNA, H1-3, CAPN2, OPTN, NEMF, ACTG1, HLA-DRB1, ANKRD36C, ARPC1B, STAM, ALOX5AP, TLK1, MT-ATP6, SMC5, TAP1, CTSS, HLA-DQB1, FOSB, SRP14, SYNRG, PSMA3, CLDND1, CD47, RPL36A, CNOT6L, NDUFS7, CYLD, ARL6IP5, RGCC, PSMA7, HLA-DRA, TMEM258, MYH9, SYNE2, UBXN4, PSMD8, RPS3A, RILPL2, NFKBIA, CAPZA1, RPS12, PDHB, LMNA, YWHAH, ZC3H13, MTPN, RSRP1, RPS27L, EID1, H1-2, COX8A, CARD16, RPL34, TLN1, WNK1, SORL1, MYCBP2, KLF6, GNAI2, GOLGA4, SRRM2, TPM4, COX17, CTSA, SMC3, RPL39, CCND3, PCM1, PSME1, PTBP3, OST4, RPS13, GTF2A2, ITGB1, HCLS1, FNBP1, HSP90AA1, PSMB9, PARP1, ATP6V0E1, ARGLU1, CCND2, POLR1D, HP1BP3, RNF214, RANBP2, RAC2, WIPF1, PAG1, MAP1LC3B, SVBP, PSMB6, USP34, JUN, HLA-DPB1, SIRAL2, ATP8B2, HLA-B, PSIP1, ARHGDIB, GNG5, UBTF, TRIM22, CTSC, PPIA, YTHDC1, IRF1, HLA-A, TTC39C, NIPBL, TTN, PGK1, UQCR11, PHACTR2, RPL17, KIF2A, RNF213, EMP3, ICAM3, SPTAN1, LIMS1, ZFC3H1, TMEM154, DYNLL1, RBM39, EEF1G, COX5A, CD2, NCOR1, TNFAIP8, MT-ND5, IKZF3, EVI2B, PPP2R5C, ETS1, CCDC66, LGALS1, SUB1, RPL32, GTF3C6, TMX4, GMFG, FMNL1, FAS, SAT1, TRAPPC1, PGAM1, KMT2A, C12orf75, DYNC1H1, RPL36, GLIPR1, HNRNPU, ELK3, PRKDC, PMAIP1, TMEM50A, SNX17, CSGALNACT1, CCNDBP1, ZBTB38, SEC11C, SUGT1, RASGRP1, EZR, CORO1B, TMBIM6, GIMAP7, HNRNPR, DDX24, GOLGB1, LGALS3, H1-4, CDV3, PPP1R2, HLA-E, PDCD10, RPS27A, REXO2, IL2RA, IFITM1, PBXIP1, DDX46, PYHIN1, VCP, CALCOCO2, VAMP5, TRAF3IP3, MYO1G, HCST, SLTM, DEK, GCC2, HMGB1, SERBP1, ANXA5, KLF2, BUB3, ARL4C, PAFAH1B1, SELPLG, NDUFS6, RPS10, ANKRD36B, GBP1, AKAP9, EMB, REEP5, GNLY, MAP3K1, TPI1, ATF7IP, FANK1, EZH1, WSB1, CASP4, SH3BGRL3, LCP1, IQGAP1, IL2RG, MYO1F, ARPC3, CSK, PRP4K, PPP1CA, S100A4, TNFRSF1B, AKAP13, CAPZB, DDX17, RPS19, ANXA2, SRGN, LAT, DYNLRB1, DDX39B, ZMAT2, RBX1, UBE2L6, TNFRSF4, SP110, ITGA4, COPE, FYN, LSP1, NKTR, SYNE1, DOCK11, RAB8B, SNRPB, UBC, HNRNPA2B1, NAP1L4, ASH1L, RHOA, SSR3, PPP1R12A, XRN1, CASP8, CSTB, RPS17, OAZ1, CAST, XRCC5, TANK, RNF149, CD84, ITSN2, LMAN2, EIF3E, PLP2, SH3BP5, CKLF, CELF2, AHNAK, PSME2, HERC4, UTRN, SCP2, GIMAP4, NDUFC2, BIN1, DOCK8, VPS13C, PTPRC, SNU13, CST7, SKAP1, EIF4G2, MACF1
Column: 41514_2024_185_MOESM5_ESM.xlsx-Treg-name

Paper: PMC11606963 (part 10 of 27)
